Paper: PMC7982650 (part 39 of 45)
Source: Rummagene, which extracts columns of genes from supplementary tables. Genes are given as human symbols even where the study used another organism, and not in the table's order.

Column: Data_Sheet_2.xlsx-Table_S8-Unnamed_8
Caption: (Ishigaki et al., 2020). The details of the two GWAS data are provided in **Supplementary Table 1**  Click here for additional data file
Genes (2017): AAAS, AAK1, ABCD4, ABCF2, ABHD13, ABHD17A, ABHD17B, ABHD18, ABI3, ABRACL, ABRAXAS1, ACAA1, ACAA2, ACADM, ACADVL, ACAP1, ACBD6, ACO2, ACOT13, ACSS1, ACTB, ACTG1, ACTR10, ACTR2, ACTR3, ADA, ADAM8, ADAMTS10, ADAP1, ADCY7, ADD1, ADD3, ADGRE5, ADGRG1, ADGRG5, ADHFE1, ADRB2, AFF1, AFG3L2, AFTPH, AGAP2, AGK, AGO1, AGO2, AGO3, AGPS, AGTPBP1, AGTRAP, AIMP1, AIMP2, AJM1, AK5, AK6, AKAP13, AKAP5, AKNA, AKR1C3, AKT2, ALAD, ALAS1, ALDH16A1, ALDH9A1, ALG2, ALG3, ALG5, ALOX5AP, AMZ2, ANAPC15, ANAPC2, ANKMY2, ANKRA2, ANKRD10, ANKRD17, ANKRD28, ANKRD36C, ANKRD44, ANP32A, ANXA1, ANXA11, ANXA2R, ANXA6, AOAH, AP1G1, AP2B1, AP3D1, APBA2, APBB1IP, APMAP, APOBEC3C, APOBEC3G, APOBEC3H, APOBR, APOL6, ARAP1, ARAP2, ARF1, ARF3, ARF6, ARFGEF2, ARFIP2, ARHGAP15, ARHGAP25, ARHGAP30, ARHGAP45, ARHGAP9, ARHGDIA, ARHGDIB, ARHGEF1, ARHGEF2, ARHGEF3, ARID3A, ARID4A, ARID4B, ARID5A, ARIH2, ARK2C, ARL16, ARL4C, ARL5A, ARL6IP5, ARL6IP6, ARLN, ARNT, ARPC1B, ARPC2, ARPC3, ARPC4, ARPC5, ARPC5L, ARPP19, ARRB2, ARRDC5, ARSA, ARSG, ARVCF, ASB1, ASCL2, ASH1L, ASPSCR1, ATF6B, ATG101, ATG14, ATG4D, ATM, ATOSA, ATP10A, ATP1A3, ATP2A3, ATP2B4, ATP5MC3, ATP5MF, ATP5MGL, ATP6V0E1, ATP6V1C1, ATP8A1, ATPAF1, AUTS2, AXIN1, AZI2, AZIN1, B2M, B3GAT1, B3GAT3, B4GALT1, B4GALT4, BAG1, BAG4, BAG5, BATF, BAX, BAZ1A, BBC3, BBLN, BCAS2, BCCIP, BCL9L, BCLAF1, BCR, BDH2, BECN1, BET1, BHLHE40, BID, BIN1, BIN2, BLCAP, BMAL1, BMS1, BNC2, BNIP1, BNIP2, BOD1L1, BOK, BOLA2B, BORCS8, BPGM, BRD8, BRIX1, BRK1, BSG, BST2, BTBD10, BTBD2, BTBD7, BTN2A1, BTN3A1, BTN3A2, BTN3A3, BUB3, BZW1, C11orf21, C11orf68, C12orf75, C14orf119, C15orf40, C15orf61, C16orf54, C19orf12, C19orf84, C1GALT1, C1orf162, C1orf174, C1orf21, C1orf35, C1orf56, C22orf39, C2orf69, C6orf89, C8orf33, C8orf82, C9orf78, CAB39, CALCOCO2, CALHM2, CALM1, CALR, CAMK1D, CAMLG, CAMTA2, CANT1, CAP1, CAPN12, CAPN15, CAPRIN1, CAPZB, CARD11, CARD16, CARNS1, CASP10, CASP3, CASP4, CASP8, CAST, CATSPER1, CATSPER2, CBLB, CBR1, CBR4, CBX1, CBX3, CCDC102A, CCDC107, CCDC12, CCDC124, CCDC152, CCDC25, CCDC28B, CCDC32, CCDC69, CCDC88B, CCDC88C, CCDC93, CCL3, CCL3L3, CCL4, CCL4L2, CCL5, CCM2, CCNC, CCND2, CCND3, CCNDBP1, CCNG1, CCNG2, CCNJL, CCNL2, CCPG1, CCS, CCT4, CCT6A, CD160, CD164, CD226, CD244, CD247, CD2BP2, CD300A, CD37, CD38, CD47, CD48, CD53, CD58, CD7, CD8A, CD96, CDC16, CDC25B, CDC26, CDC42, CDC42EP3, CDC42SE1, CDC42SE2, CDK2AP2, CDK5RAP3, CDKN1B, CDKN2AIP, CDKN2D, CDV3, CEBPD, CEBPZ, CELF2, CEMIP2, CENPK, CEP126, CEP290, CEP350, CEP78, CEP85L, CERCAM, CES2, CFAP298, CFAP97, CFL1, CFLAR, CGRRF1, CHAMP1, CHCHD3, CHCHD7, CHD1, CHD2, CHD6, CHD9, CHI3L2, CHMP4A, CHST10, CHST11, CHST12, CHST2, CHTOP, CIB1, CIMAP2, CINP, CIRBP, CISD2, CISD3, CIZ1, CLCC1, CLDND2, CLEC2B, CLEC2D, CLIC1, CLIC3, CLIP1, CLPTM1, CLPTM1L, CMAS, CMC1, CMKLR1, CNDP2, CNOT11, CNOT6L, CNOT7, CNP, CNPPD1, CNTRL, COA3, COA6, COIL, COLGALT2, COLQ, COMMD10, COMMD2, COMMD3, COMMD5, COMTD1, COPB1, COPE, COPS5, COPS8, COPS9, COPZ1, COQ9, CORO1A, COX11, COX14, COX6C, CPNE1, CPNE3, CPSF3, CREB3L2, CREM, CRIP1, CRLS1, CRY1, CSE1L, CSK, CSNK1D, CSNK2A2, CST7, CTBP2, CTBS, CTDNEP1, CTDSP1, CTDSP2, CTSC, CTSD, CTSW, CUEDC2, CUTA, CWC15, CWC25, CWC27, CX3CR1, CXCR1, CXCR2, CXXC5, CYB561D2, CYB5B, CYBA, CYBC1, CYCS, CYFIP2, CYP20A1, CYREN, CYRIB, CYTH1, CYTH4, CYTIP, DAP3, DAPK3, DAXX, DBI, DBNL, DCAF10, DCAF12, DCAF13, DCAF8, DCK, DCP1A, DCP2, DCTD, DCTN1, DCTN2, DCTN3, DCUN1D1, DCUN1D5, DDHD1, DDIT3, DDIT4, DDRGK1, DDX1, DDX18, DDX41, DDX5, DDX52, DDX56, DEAF1, DECR2, DEF6, DEGS2, DEMA1, DENND1C, DENND2D, DERA, DFFA, DGCR2, DGCR6L, DGKD, DGKQ, DGKZ, DGUOK, DHDDS, DHPS, DHRS3, DHRS7, DHX30, DHX9, DIAPH1, DIP2A, DLG1, DMAC2, DMAP1, DNAJB12, DNAJB2, DNAJB6, DNAJC1, DNAJC19, DNAJC21, DNAJC8, DNM2, DNPEP, DNTTIP2, DOK2, DOP1B, DPEP2, DPH3, DPH5, DPM1, DPM2, DPP7, DRAP1, DRAXIN, DRC2, DTD1, DTHD1, DTNBP1, DTX2, DTX3, DUSP2, DUSP22, DVL3, DXO, EBNA1BP2, ECH1, ECHDC1, ECSIT, EDEM2, EEF1AKMT1, EEF1E1, EFCAB14, EFHD2, EFR3A, EGLN2, EHD1, EIF1AD, EIF2B3, EIF2B4, EIF2S2, EIF3A, EIF3B, EIF3G, EIF4E, EIF5A2, EIF5B, ELMO1, ELOC, ELOVL6, ELP2, EMC3, EMC4, EMC7, EMG1, EMP3, ENO1, ENOSF1, ENPP4, ENPP5, ENSA, EOMES, EPB41, EPRS1, ERBB2, ERBIN, ERFE, ERG28, ERGIC2, ERLEC1, ERP44, ESYT1, ETFDH, ETHE1, ETS1, EVL, EXOC5, EXOSC4, EXOSC6, F2R, FAABTP, FAHD1, FAM107B, FAM120AOS, FAM169A, FAM174C, FAM204A, FAM53B, FAM78A, FAM89B, FAM8A1, FARSA, FASLG, FASTK, FBXL15, FBXL3, FBXO2, FBXO25, FBXO32, FBXO44, FBXO6, FBXW11, FCER1G, FCGR3A, FCGR3B, FCHSD1, FCMR, FCRL3, FCRL6, FCRLB, FDX1, FEM1B, FERMT3, FES, FEZ1, FGD3, FGFBP2, FGFR1OP2, FGR, FHL3, FIBP, FKBP11, FKBP3, FKBP8, FLAD1, FLYWCH2, FMNL1, FN3KRP, FNDC3B, FOXK1, FOXN3, FOXO3, FRA10AC1, FSD1, FUBP1, FUS, FUZ, FYN, GABPB1, GADD45B, GALNT2, GALNT3, GAPVD1, GART, GATA3, GATAD2A, GBP2, GBP4, GBP5, GCFC2, GCH1, GCHFR, GEMIN6, GFER, GFI1, GFM1, GFOD1, GIMAP1, GIMAP2, GIMAP4, GIMAP7, GK5, GLCCI1, GLIPR2, GLMP, GLOD4, GLRX, GLRX3, GMCL1, GMDS, GMFG, GMIP, GMPR2, GNAL, GNG2, GNGT2, GNL1, GNL2, GNLY, GNPAT, GNPTAB, GNPTG, GOLGA2, GOLGA3, GOLGA7, GOLGA8M, GOLGA8N, GOLGA8Q, GOLGA8R, GOLPH3, GON7, GORASP2, GPATCH2L, GPATCH4, GPATCH8, GPBP1, GPBP1L1, GPCPD1, GPN1, GPR141, GPR65, GPSM3, GRAP2, GRB2, GRK6, GRPEL1, GRWD1, GSAP, GSK3A, GTF2A2, GTF2B, GTF2F1, GTF2IRD2, GTF3A, GTF3C1, GTPBP4, GUK1, GYPC, GZMA, GZMB, GZMH, GZMM, H1-2, H1-3, H2AC6, H2AX, H3-3A, H3-3B, HADH, HAPSTR1, HAUS1, HAVCR2, HBA1, HBA2, HBQ1, HBS1L, HCLS1, HCST, HDAC4, HDDC2, HECA, HELZ, HENMT1, HERPUD2, HES6, HIGD1A, HIKESHI, HIPK2, HIVEP3, HLA-A, HLA-B, HLA-C, HLA-E, HLA-F, HLA-G, HMG20B, HMGB1, HMGN3, HMGXB4, HMOX2, HNRNPA1, HNRNPA2B1, HNRNPF, HNRNPK, HOPX, HOXB2, HOXB4, HPGD, HS1BP3, HS3ST3B1, HSBP1L1, HSD17B11, HSF1, HSH2D, HSPA13, HSPA8, HSPA9, HSPBAP1, HSPBP1, HTATIP2, HTRA2, IARS2, ICAM2, ICAM3, ID2, IDH1, IDH2, IER2, IFI16, IFI27L2, IFI35, IFITM1, IFITM2, IFNG, IFNL1, IFT20, IFT25, IFT27, IFT52, IGF2BP2, IGF2R, IKBIP, IKZF1, IKZF2, IKZF3, IL10RA, IL10RB, IL12RB1, IL12RB2, IL16, IL18RAP, IL27RA, IL2RB, ILF3, ILKAP, IMMT, IMP4, INO80E, INPP4A, INPP5D, INPP5K, INPPL1, INSIG2, INTS1, INTS12, INTS14, IPCEF1, IQGAP1, IQGAP2, IRAG2, IRAK2, IRAK4, IRF1, IRF3, IRF9, ISG15, ISG20, ISG20L2, IST1, ITGA4, ITGAL, ITGAM, ITGAX, ITGB1BP1, ITGB2, ITGB7, ITK, ITPR2, ITPRIPL1, IVD, IVNS1ABP, JAK1, JAKMIP2, JAZF1, JMJD8, JTB, KAT8, KATNB1, KBTBD2, KCNAB2, KCNK12, KCTD10, KHDC1, KHNYN, KHSRP, KIAA0232, KIAA1143, KIAA1191, KIDINS220, KIF19, KIF21B, KIF2A, KIR2DL1, KIR2DL3, KIR2DL4, KIR3DL1, KIR3DL2, KIR3DL3, KLC4, KLF12, KLF2, KLF3, KLF9, KLHDC4, KLHDC7B, KLRB1, KLRC1, KLRC2, KLRC4, KLRD1, KLRF1, KLRG1, KLRK1, KMT2A, KMT2D, KMT2E, KPNA2, KPNA4, KRAS, KRIT1, KRT72, LACTB, LAIR1, LAIR2, LAMP1, LAMTOR3, LAPTM5, LARP4, LARP7, LASP1, LAT, LAT2, LAX1, LBH, LBR, LCK, LCMT1, LCORL, LCP1, LCP2, LENG8, LETMD1, LGALS9B, LGALS9C, LGR6, LIM2, LIMD2, LINGO2, LITAF, LIX1L, LLGL2, LLPH, LMAN2, LMBR1, LMF1, LMO4, LMOD3, LNPEP, LONP2, LPAR5, LPCAT1, LPIN2, LPXN, LRP10, LRRC28, LRRC58, LRRCC1, LRRFIP2, LSG1, LSM12, LSM2, LSM4, LSM6, LSM7, LSP1, LTV1, LUC7L, LY6E, LYAR, LYRM2, LYSET, LYST, MAD1L1, MAD2L2, MAF1, MAFK, MAN1A1, MANF, MAP1LC3B, MAP2K1, MAP3K8, MAP4K5, MAP7D1, MAPK1, MAPK13, MAPK1IP1L, MAPKAPK2, MAPRE2, MAST3, MAT2B, MATK, MAVS, MBD4, MBNL1, MBP, MCCC2, MCEE, MCM5, MCMBP, MCTP2, MEA1, MEAF6, MED10, MED13, MED19, MED28, MED29, MED30, MED6, MED7, MED8, MEF2D, MEI1, METTL15, METTL17, METTL5, MEX3C, MFAP1, MFN2, MFNG, MGAT4A, MGME1, MIB2, MICA, MIEN1, MIF4GD, MITD1, MKLN1, MKNK1, MKRN1, MLC1, MLLT11, MLLT6, MLST8, MMAB, MMADHC, MMP23B, MOB3A, MOCS2, MPG, MPHOSPH9, MPI, MPLKIP, MPV17, MR1, MRFAP1, MRI1, MRPL10, MRPL11, MRPL12, MRPL13, MRPL14, MRPL16, MRPL18, MRPL22, MRPL27, MRPL36, MRPL42, MRPL47, MRPL9, MRPS10, MRPS18A, MRPS22, MRPS23, MRPS25, MRPS26, MRPS28, MRPS35, MRPS5, MRPS6, MRPS7, MSL1, MTA1, MTERF3, MTFR1L, MTMR14, MTRF1L, MTSS1, MVB12A, MVD, MVP, MYBL1, MYCBP2, MYL11, MYL12A, MYLIP, MYO1F, MYO1G, MYOM2, N4BP2L2, NAA60, NAAA, NAALADL1, NARS1, NAT9, NBEAL2, NCALD, NCAM1, NCBP2, NCKAP1L, NCLN, NCOA1, NCOA2, NCOA7, NCR1, NCR3, NCSTN, NDE1, NDFIP2, NDUFA10, NDUFA12, NDUFA5, NDUFA7, NDUFA8, NDUFAF4, NDUFAF8, NDUFB2, NDUFB3, NDUFB7, NDUFS1, NEDD8, NELFA, NELFE, NEMF, NF1, NFATC2, NFATC3, NFE2L2, NFKB1, NFKBIB, NFKBID, NFKBIL1, NFYB, NHERF1, NIF3L1, NIN, NKAPD1, NKG7, NKIRAS2, NKTR, NLRC3, NLRC5, NME8, NMI, NMRAL1, NMRK1, NMUR1, NOA1, NOAZFP, NOB1, NOC3L, NOL7, NOP16, NPC1, NPRL2, NPRL3, NR1D2, NR1H2, NRBF2, NRDE2, NSFL1C, NSL1, NSMCE2, NSMCE4A, NT5C, NT5C3A, NUCLEOLIN, NUDCD2, NUDT5, NUP210, NUP50, NUP62, NUP93, NUS1, NUTF2, OAS1, OAS2, OCIAD1, OGFOD3, OLA1, OPTN, ORAI1, ORAI3, ORMDL2, ORMDL3, OSBPL5, OSER1, OSGEP, OSTC, OSTF1, OXSR1, P2RY11, P3H1, P4HB, PAAF1, PACS1, PAFAH1B2, PAFAH2, PAIP2, PAK2, PALLD, PAPOLA, PARK7, PARL, PARP10, PARP15, PARP8, PARP9, PATL2, PAXX, PCBD2, PCBP1, PCGF3, PCGF5, PCM1, PCMTD1, PCMTD2, PCNX4, PCSK5, PCSK7, PDCD6IP, PDCL, PDCL3, PDE4D, PDE6B, PDE6G, PDGFD, PDGFRB, PDIA3, PDS5A, PDSS2, PDXDC1, PDZD8, PEMT, PEX10, PEX13, PEX2, PEX26, PFN1, PGAM1, PGGT1B, PGM2, PGP, PHB1, PHB2, PIF1, PIH1D1, PIK3C3, PIK3CD, PIK3CG, PIK3R5, PILRB, PIM1, PIP4K2A, PIP4P1, PIP5K1A, PITPNB, PITPNC1, PITPNM2, PITRM1, PKN1, PLA2G12A, PLAAT2, PLAAT4, PLAC8, PLEK, PLEKHA1, PLEKHB2, PLEKHF1, PLEKHG3, PMAIP1, PMPCA, PMPCB, PNISR, PNO1, PNPLA2, PNPLA8, PNRC1, POFUT4, POLD4, POLDIP2, POLR2G, POLR3GL, POLR3H, POP7, PPA2, PPCS, PPIA, PPIB, PPIG, PPIL2, PPIL3, PPIP5K2, PPM1A, PPM1B, PPM1L, PPP1CA, PPP1R12A, PPP1R18, PPP2R2B, PPP2R5A, PPP2R5C, PPP3CC, PPP4C, PPP6R1, PPWD1, PRADC1, PRDM1, PRDX5, PRELID1, PREPL, PRF1, PRKACB, PRKAR1A, PRKCB, PRKCH, PRKCQ, PRKCSH, PRKD3, PRMT2, PRP4K, PRPF19, PRPF38B, PRPF8, PRPSAP1, PRR13, PRR5, PRR5L, PRRC1, PRRC2B, PRRC2C, PRSS23, PRSS57, PSD4, PSIP1, PSMA3, PSMA4, PSMA5, PSMA7, PSMB10, PSMB4, PSMB7, PSMB8, PSMB9, PSMC1, PSMC2, PSMD1, PSMD13, PSMD3, PSME1, PSME2, PSME3IP1, PSMF1, PSMG3, PSTPIP1, PTBP1, PTCH1, PTDSS1, PTGDR, PTGDS, PTGER2, PTGER4, PTK2B, PTP4A2, PTPN12, PTPN18, PTPN2, PTPN22, PTPN4, PTPN6, PTPN7, PTPRA, PTPRC, PTPRE, PTPRN2, PTPRR, PTRHD1, PXN, PYHIN1, PYM1, PYROXD2, QRICH1, R3HCC1, R3HDM1, RAB11FIP2, RAB11FIP4, RAB14, RAB27A, RAB27B, RAB29, RAB37, RAB4A, RAB4B, RAB5A, RAB8A, RAB8B, RABL3, RAC2, RAD23A, RAD23B, RAD9A, RALGAPA1, RALY, RAMP1, RAP1A, RAP1B, RAP1GAP2, RAP2A, RAP2B, RASA2, RASA3, RASAL3, RASGRP1, RASGRP2, RASSF1, RASSF5, RASSF7, RBBP6, RBM17, RBM26, RBM38, RBM39, RBM42, RBM43, RBM6, RBM7, RBM8A, RCE1, RCSD1, REL, RELT, REPIN1, RETREG3, REX1BD, RFFL, RFXANK, RGS19, RGS9, RHBDF2, RHEBL1, RHOA, RHOBTB3, RHOC, RHOF, RHOG, RHOH, RHOQ, RIN3, RING1, RINL, RIPOR2, RIT1, RMDN1, RMDN3, RNASEH1, RNF114, RNF115, RNF125, RNF126, RNF166, RNF167, RNF2, RNF213, RNF40, RNF43, RNF5, RNMT, RNPEPL1, ROCK1, ROPN1L, RORA, RP9, RPA2, RPA3, RPL7L1, RPN2, RPP21, RPRD1A, RPRD2, RPS19BP1, RPS6KA1, RRAS2, RRBP1, RRM2, RRP1, RRP15, RRP7A, RSBN1L, RSRC1, RSU1, RTCB, RUNX3, S100A4, S100B, S100PBP, S1PR4, S1PR5, SACM1L, SAMD3, SAMD9, SAMD9L, SAMM50, SAP30L, SAR1A, SAR1B, SATB1, SBK1, SCAMP1, SCAMP3, SCLT1, SCOC, SCP2, SDAD1, SDF2L1, SDF4, SDHAF3, SDHC, SEC22A, SEC22C, SEC24D, SEC31A, SEC61A1, SECISBP2L, SEL1L, SELENOT, SELL, SELPLG, SEMA4D, SENP6, SENP7, SERBP1, SERF2, SERINC1, SERINC3, SERPINB1, SETD3, SETD5, SFPQ, SFT2D1, SFT2D2, SFXN3, SGTA, SH2D1B, SH2D2A, SH3BGRL3, SH3BP1, SH3BP5, SH3GLB2, SHFL, SHISA5, SHISAL2A, SHMT2, SHOC2, SHPRH, SIDT1, SIGIRR, SIGLEC7, SIGLEC9, SINHCAF, SIPA1, SIRT2, SIRT6, SIRT7, SKAP1, SKIC8, SLA, SLA2, SLAMF6, SLAMF7, SLC15A4, SLC16A3, SLC1A7, SLC20A1, SLC25A19, SLC25A20, SLC25A33, SLC25A36, SLC25A4, SLC25A42, SLC25A45, SLC2A8, SLC35B3, SLC35F6, SLC38A1, SLC39A10, SLC39A3, SLC39A4, SLC39A6, SLC39A7, SLC44A2, SLC4A1AP, SLC4A7, SLC50A1, SLC5A3, SLC71A2, SLC9D1, SLCO4C1, SLFN12L, SLFN13, SLFN5, SLMAP, SLTM, SMAD4, SMAP2, SMARCA2, SMARCA4, SMARCA5, SMARCB1, SMARCD2, SMC4, SMG1, SMG5, SMG6, SMG7, SMIM15, SMIM7, SMKR1, SMPD4, SMU1, SMUG1, SNAP23, SNAPC2, SNAPIN, SND1, SNRNP48, SNRNP70, SNRPA, SNRPB, SNRPC, SNRPD3, SNX14, SNX18, SON, SORL1, SP140, SP4, SPART, SPATA13, SPATA33, SPCS2, SPEN, SPG7, SPN, SPON1, SPON2, SPRYD7, SPSB3, SRA1, SREBF2, SREK1, SRGN, SRPK2, SRSF2, SRSF5, SRSF9, SSBP3, SSH2, SSR1, SSR2, SSRP1, SSU72, SSX2IP, ST3GAL4, ST6GALNAC6, STAG1, STAP1, STARD3NL, STARD7, STAT2, STAT4, STIM1, STK10, STK17A, STK38, STK39, STK4, STRN3, STX10, STX6, STX7, STX8, STXBP3, STYXL1, SUB1, SUCO, SUDS3, SUGT1, SULT1B1, SUMF1, SUMO1, SUMO3, SUN2, SUPT4H1, SUPT6H, SURF1, SURF2, SURF4, SUSD1, SUSD6, SUZ12, SYCP3, SYK, SYNE1, SYNE2, SYNGR1, SYT11, SYTL1, SYTL2, SYTL3, TACO1, TADA3, TAF6, TAF7, TAGAP, TAOK1, TAOK3, TAP1, TAPBP, TAX1BP1, TBC1D10C, TBC1D17, TBC1D20, TBC1D22A, TBC1D31, TBC1D5, TBCB, TBPL1, TBX21, TBXAS1, TCAF1, TCERG1, TCF25, TCP1, TECR, TEFM, TENT5A, TERF1, TERF2IP, TES, TESPA1, TET2, TEX30, TFAM, TFDP2, TGFB1, TGFBR1, TGFBR3, TGOLN2, THAP4, THOC3, THOC6, THOC7, THTPA, THUMPD3, TICAM1, TIGIT, TIMM10B, TIMM21, TIMM23, TIMM50, TIMMDC1, TINF2, TIPE2, TKFC, TLE1, TLE4, TLE5, TLN1, TM7SF3, TM9SF4, TMA7, TMBIM1, TMC6, TMC8, TMED10, TMED3, TMED9, TMEM101, TMEM11, TMEM115, TMEM120B, TMEM126A, TMEM128, TMEM165, TMEM167A, TMEM171, TMEM18, TMEM181, TMEM184B, TMEM229B, TMEM33, TMEM41B, TMEM50B, TMEM64, TMEM71, TMIGD2, TMOD3, TMSB10, TMX2, TMX3, TNFRSF14, TNFRSF18, TNFRSF1B, TNFSF12, TNIK, TNIP1, TNIP2, TNK2, TNKS2, TNPO1, TNRC6A, TOB2, TOGARAM2, TOM1L2, TOMM40, TOMM70, TOR3A, TOX, TP53, TP53RK, TPGS1, TPGS2, TPI1, TPM3, TPR, TPRA1, TPST2, TRA2B, TRAF3IP3, TRANK1, TRAPPC1, TRAPPC10, TRIAP1, TRIM11, TRIM13, TRIM22, TRIM24, TRIM38, TRIM4, TRIM41, TRIM44, TRIM5, TRIM61, TRIM8, TRIR, TRNT1, TRPV2, TSC22D4, TSEN15, TSEN54, TSFM, TSG101, TSLIG1, TSPAN2, TSPAN31, TSPAN32, TSPYL1, TSR3, TSTD1, TTC16, TTC17, TTC22, TTC38, TTL, TULP4, TWSG1, TXK, TXLNA, TXN2, TXNDC11, TXNDC12, TXNDC15, TXNIP, TXNL1, TYROBP, TZMP1, UAP1, UBA3, UBALD1, UBALD2, UBAP2L, UBB, UBE2D2, UBE2D3, UBE2F, UBE2G2, UBE2H, UBE2K, UBE2L3, UBE2L6, UBE2M, UBE2S, UBE2Z, UBE3A, UBL5, UBR5, UCHL5, UCK2, UCP2, UCP3, UFC1, UFD1, UFL1, UFM1, UHMK1, ULK2, UMPS, UNC13D, UPP1, UQCC3, UQCR10, UQCR11, UQCRC1, USB1, USF2, USO1, USP28, USP3, USP48, USP8, UTP11, UTP18, UTP23, UTP3, UTP6, UTS2, UVRAG, UXS1, VAMP2, VAMP8, VASP, VAV3, VCL, VCP, VDAC3, VGLL4, VIPR2, VIRMA, VIT, VNN2, VPS11, VPS13C, VPS16, VPS26B, VPS29, VPS37B, VPS41, VPS4B, VPS54, VTI1A, VTI1B, WAPL, WASHC2C, WASHC3, WDR1, WDR18, WDR36, WDR45B, WDR54, WDR59, WDR70, WDR75, WHAMM, WHR1, WIPF1, WIPF2, WIPI1, WIPI2, WNK1, XBP1, XCL2, XPO1, XRCC1, XRCC4, XRCC6, XTBD1, YARS1, YIPF1, YIPF2, YIPF5, YPEL1, YPEL3, YTHDC1, YTHDF1, YWHAB, YWHAQ, YWHAZ, ZAP70, ZBP1, ZBTB16, ZBTB44, ZC3H11A, ZC3HAV1, ZCCHC10, ZCCHC17, ZCCHC9, ZDHHC16, ZDHHC4, ZDHHC6, ZDHHC7, ZEB2, ZFP36L2, ZFP57, ZFPL1, ZFYVE28, ZNF146, ZNF207, ZNF266, ZNF276, ZNF277, ZNF281, ZNF302, ZNF326, ZNF37A, ZNF428, ZNF44, ZNF511, ZNF518A, ZNF595, ZNF600, ZNF638, ZNF639, ZNF644, ZNF672, ZNF814, ZNF831, ZNRD2, ZPR1, ZSWIM7
